Paper: PMC7381646
Gene lists read by software from the paper's tables and supplementary files (Rummagene). Names were converted to human gene symbols, whatever the organism studied; row order is not kept.

Column: 41598_2020_Article_69020.nxml--Gene
Caption: eight different media. P5 rat ADSCs at a density of 90% cultured on a **1**  Primer sequences used for gene expression analysis by RT-PCRHGFTGFβFGF7NGFEGFVEGFMMP-9αSMAIL-1βIL-6IL-6RIL-10IGF1GAPDHMMP1MMP3MMP9CDK1CDK2CXCR4BETA ACTIN
Genes (16): IL10 IGF1 MMP9 EGF FGF7 VEGFA MMP3 MMP1 CDK1 HGF IL6 GAPDH IL6R NGF CXCR4 CDK2
